Source: Rummagene, which extracts columns of genes from supplementary tables. Genes are given as human symbols even where the study used another organism, and not in the table's order.

Genes (1457): ABCA1, ABCA10, ABCA5, ABCA6, ABCA8, ABCA9, ABI3BP, ABLIM1, ACACA, ACBD3, ACBD6, ACKR3, ACLY, ACSL3, ACSS2, ACSS3, ACTB, ACTG1, ACTN4, ACVR2A, ADAM33, ADAM9, ADAMTS12, ADAMTS16, ADAMTS2, ADAMTS5, ADAMTS6, ADAMTS9, ADAMTSL1, ADAMTSL3, ADAR, ADCY3, ADCY9, ADD3, ADGRA2, ADGRB3, ADGRD1, ADGRE5, ADGRG2, ADGRG6, ADH5, ADIPOQ, ADIPOR2, ADK, ADM, AEBP1, AFDN, AHCYL1, AHNAK, AHR, AKAP12, AKR1C1, ALDH1A1, ALDH1A2, ALDH1A3, ALDH2, ALDH3A2, ALG13, ANGPTL1, ANGPTL2, ANK2, ANKAR, ANKFY1, ANKHD1, ANKRD12, ANKRD28, ANKRD36, ANKRD36C, ANKS1B, ANKUB1, ANP32B, ANPEP, ANXA1, ANXA11, ANXA2, ANXA5, ANXA7, AOPEP, AOX1, AP3B1, APCDD1, APOD, APOL3, APP, AQP7, ARAP1, ARAP2, ARF1, ARF4, ARHGAP1, ARHGAP18, ARHGAP20, ARHGAP21, ARHGAP24, ARHGAP26, ARHGAP28, ARHGAP32, ARHGAP42, ARHGAP44, ARHGAP6, ARHGEF10, ARHGEF28, ARHGEF3, ARID1A, ARID2, ARID5B, ARIH2, ARL15, ARL17B, ARMCX4, ARMH3, ARMH4, ARPC1B, ARPC3, ARPC5, ASAP1, ASAP2, ASCC3, ASXL1, ATAD2B, ATE1, ATF4, ATF7, ATG12, ATG7, ATOSA, ATP2A2, ATP5F1A, ATP5F1E, ATP5ME, ATP5MG, ATP5PO, ATP8B1, ATP8B2, ATRNL1, ATXN7L1, AUH, AVL9, AXL, B2M, BABAM2, BASP1, BAZ1B, BCAR3, BCAT1, BCHE, BCKDHB, BCL2L2-PABPN1, BCL6, BDH2, BDKRB2, BICC1, BMERB1, BMP7, BMPR2, BNC1, BOD1L1, BRD2, BRWD1, BTF3, BTRC, BZW1, C12orf57, C14orf132, C17orf58, C1QA, C1QB, C1QTNF3, C1R, C1S, C1orf21, C3, C6orf62, C8orf34, CAB39L, CACNA1C, CACNA2D3, CACNB2, CADM3, CADPS2, CALM1, CALM2, CALU, CAMK1D, CAMKMT, CANX, CAP1, CAPN7, CAPNS1, CARMIL1, CAV1, CAVIN1, CBFA2T2, CBLB, CBR4, CBX3, CCBE1, CCDC146, CCDC152, CCDC200, CCDC39, CCDC91, CCN2, CCN5, CCNH, CCNL2, CCPG1, CCSER2, CD151, CD163, CD24, CD248, CD302, CD34, CD36, CD44, CD48, CD55, CD59, CD63, CD74, CD81, CD99, CDH19, CDK2AP1, CDK6, CDKN1C, CDON, CDV3, CENPP, CERS6, CERT1, CFB, CFH, CFI, CFL1, CHCHD2, CHD2, CHD3, CHD6, CHL1, CHMP3, CHN2, CHPT1, CHRDL1, CHST11, CHURC1, CIRBP, CLDN1, CLEC16A, CLEC3B, CLIC1, CLIC4, CLIC5, CLIP1, CLIP4, CLK1, CLSTN1, CLTC, CLU, CMIP, CMTM3, CNBP, CNOT12, CNOT4, CNTLN, CNTN4, CNTNAP2, COBLL1, COL12A1, COL14A1, COL15A1, COL16A1, COL18A1, COL1A1, COL1A2, COL3A1, COL4A2, COL4A4, COL5A1, COL5A2, COL6A1, COL6A3, COL8A1, COL8A2, COLEC12, COMMD10, COP1, COPB2, CORO2B, COX4I1, COX6C, COX8A, CP, CPE, CPEB3, CPLANE1, CPSF6, CPT1A, CPVL, CPXM2, CRADD, CREB5, CRIM1, CRIP1, CRISPLD2, CRLS1, CSDE1, CSF1, CSGALNACT1, CSNK1D, CSNK1E, CSNK2A1, CST3, CTDSP2, CTIF, CTNNA3, CTNND1, CTSB, CTSD, CTSF, CTSL, CUX1, CXCL12, CXCL14, CYBRD1, CYP1B1, CYP4X1, CYRIB, CYSTM1, DACT2, DAPK1, DAZAP2, DBI, DBN1, DCLK1, DCN, DDAH2, DDR2, DDX21, DDX24, DDX39B, DDX5, DECR1, DEK, DENND2A, DENND2B, DENND4A, DEPTOR, DGKH, DHRS3, DHRSX, DHX9, DIAPH1, DIP2B, DIP2C, DIPK1A, DIS3L2, DISC1, DISP1, DLC1, DLGAP4, DMD, DMTF1, DNAAF9, DNAJA1, DNAJB1, DNAJC10, DNM1, DOCK11, DOCK2, DOCK4, DOCK5, DPP4, DPYSL2, DPYSL3, DRAM1, DRC8, DSTN, DTNA, DUSP1, DYM, DYNC1H1, DYNC2I1, DYNLL1, DYRK1A, EBF1, EBF2, EBF3, ECE1, ECM2, ECPAS, EDA, EDF1, EEF1A1, EEF1B2, EEF1D, EEF1G, EEF2, EEPD1, EFNA5, EGR1, EHMT1, EID1, EIF1, EIF1AX, EIF2S2, EIF3A, EIF3D, EIF3J, EIF4A1, EIF4A2, EIF4B, EIF4G1, EIF4G2, EIF5, EIF5B, ELL2, ELMO1, ELMOD3, ELN, ELP4, EMB, EMILIN2, EMP1, EMP2, EMP3, ENAH, ENO1, ENOSF1, ENOX1, ENSA, EPB41L2, EPB41L3, EPB41L4A, EPS15L1, EPS8, ERBB4, ERBIN, ERRFI1, ESR1, ESYT2, ETF1, ETS1, EVA1C, EVI5, EVL, EXOSC7, EYA2, EZR, F10, FABP4, FAM107B, FAM110B, FAM114A1, FAM120A, FAM13A, FARS2, FAT4, FAU, FBLN1, FBLN2, FBLN5, FBN1, FBXL2, FBXL20, FBXO42, FBXW7, FCHSD2, FERMT2, FEZ2, FGD5, FGF10, FGF14, FGF7, FGFR1, FHIT, FHOD3, FIGN, FILIP1, FKBP9, FLNA, FLNB, FLRT2, FMN2, FN1, FNDC1, FNIP1, FOS, FOSB, FOXO3, FOXP1, FOXP2, FRAS1, FREM1, FRMD4A, FRMD4B, FRMD6, FSTL1, FTH1, FTL, FUT8, FYRD1, FZD4, G0S2, GAB1, GAB2, GABARAP, GABARAPL1, GABPB2, GABRE, GALNT12, GALNT15, GALNT2, GANAB, GAPDH, GAS1, GAS6, GAS7, GATAD1, GATAD2B, GBE1, GFPT2, GFRA1, GINM1, GJA1, GLI3, GLIPR2, GLIS3, GLRX, GLUD1, GLYR1, GNA11, GNA12, GNA13, GNAI1, GNAI2, GNAS, GNB1, GNB2, GNS, GOLGA2, GOLGA8A, GOLIM4, GOLPH3, GPAM, GPC6, GPNMB, GPSM2, GPX3, GPX4, GREB1L, GRID2, GRK3, GRK5, GSAP, GSE1, GSK3B, GSN, GSTP1, GTF2I, GULP1, GXYLT2, GYPC, H1-10, H2AZ2, H3-3A, H3-3B, H6PD, HBB, HDAC4, HDAC7, HDAC8, HDAC9, HDLBP, HECA, HECTD4, HFM1, HIBCH, HINT1, HIP1, HIPK3, HIVEP3, HLA-A, HLA-B, HLA-C, HLA-DRA, HLA-E, HMCN1, HMCN2, HMGB1, HMGN2, HNRNPA0, HNRNPA1, HNRNPA3, HNRNPF, HNRNPK, HNRNPL, HNRNPUL1, HNRNPUL2, HOOK2, HS2ST1, HSBP1, HSP90AA1, HSP90AB1, HSP90B1, HSPA1B, HSPA5, HSPA8, HSPB1, HSPB8, HSPD1, HSPE1, HSPG2, HSPH1, HTRA3, IDS, IER2, IFI16, IFI27, IFITM2, IFITM3, IGF2R, IGFBP3, IGFBP4, IGFBP5, IGFBP6, IL10RB, IL13RA1, IL16, IL18, IL1R1, IL7, IL7R, ILF3, INO80D, INSR, INTU, INVS, IPO7, IQGAP1, IQSEC1, IRAK3, IRF2BP2, IRS2, ISLR, IST1, ITFG1, ITGA11, ITGA5, ITGB1, ITGB5, ITGB8, ITIH5, ITLN1, ITM2A, ITM2B, ITPR2, ITSN1, ITSN2, JAG1, JAK1, JAK2, JAM3, JAZF1, JDP2, JUN, JUNB, JUND, KALRN, KANK1, KANK2, KANSL1L, KAZN, KCNAB1, KCNB2, KCND2, KCNQ1, KCNT2, KCTD20, KCTD8, KDELR2, KDM4C, KDM6A, KDSR, KIAA0930, KIAA1217, KIAA1328, KIF5B, KLC1, KLF12, KLF13, KLF2, KLF4, KLF6, KLF9, KLHL13, KPNB1, KREMEN1, KRIT1, KRTCAP2, L3MBTL4, LAMA2, LAMB1, LAMB2, LAMC1, LAMP1, LAMP2, LAPTM4A, LARGE1, LARP1, LASP1, LCOR, LCORL, LDB2, LDHA, LDLRAD4, LENG8, LEPR, LEPROT, LGALS1, LGR4, LHFPL6, LIMCH1, LINGO1, LITAF, LMNA, LMX1A, LONP2, LOX, LOXL1, LPAR1, LPL, LPP, LRFN5, LRMDA, LRP1, LRP2, LRP4, LRRC17, LRRC37A3, LRRN4CL, LSAMP, LSP1, LTBP1, LTBP2, LTBP3, LTBP4, LUC7L2, LYPLAL1, MACROD2, MAGI1, MAGI3, MAML2, MAML3, MAN1A1, MAN1C1, MAP1B, MAP2K5, MAP3K1, MAP3K5, MAPK8, MARCKS, MAST2, MAST4, MATR3, MAVS, MBD2, MBTPS1, MCC, MCL1, MCM3AP, MCPH1, MCTP2, MCUB, MECOM, MEDAG, MEF2C, MEIS1, METRNL, MFAP4, MFAP5, MGAT1, MGLL, MGP, MICOS10, MID1, MIDN, MITF, MLLT6, MME, MMP14, MMP2, MNAT1, MOB3B, MORF4L1, MPDZ, MPZL1, MRC1, MRC2, MRFAP1, MRPL33, MRTFA, MSI2, MSL1, MSN, MT1M, MT2A, MTCH1, MTCL2, MTPN, MTREX, MTSS1, MTUS1, MXRA7, MXRA8, MYADM, MYH9, MYL12A, MYL12B, MYL6, MYL9, MYO1C, MYO1D, MYO1E, MYO5A, MYOC, MZT2B, NAA38, NABP1, NACA, NALF1, NAMPT, NAP1L1, NAV1, NAV2, NBAS, NBEAL1, NBL1, NCALD, NCAM2, NCOR2, NDRG1, NDUFA1, NDUFA13, NDUFB1, NDUFS5, NEBL, NEDD9, NEGR1, NEK7, NFE2L1, NFIX, NFKBIA, NFKBIZ, NHSL1, NIBAN1, NID1, NLGN1, NME2, NMT1, NOL7, NOP53, NOP58, NOTCH2, NOVA1, NOX4, NPAS3, NPM1, NPTN, NR2F2, NR3C2, NR4A1, NR4A2, NSA2, NSD3, NSF, NSMCE2, NT5C2, NT5E, NTN4, NTNG1, NTRK2, NUCB2, NUCKS1, NUCLEOLIN, NUFIP2, NUMA1, NUPR1, OAF, OAT, OAZ1, OGA, OGDH, OGN, OLFML2A, OPHN1, OPTN, OS9, OSBPL10, OXR1, P4HB, PABPC1, PABPN1, PACS1, PAK3, PALM, PALMD, PARP8, PATJ, PAWR, PBRM1, PBX3, PCBP2, PCDH18, PCDH9, PCED1B, PCNX2, PCOLCE2, PCSK5, PCSK6, PCYOX1, PDE10A, PDE1A, PDE1C, PDE3A, PDE3B, PDE4D, PDE4DIP, PDE5A, PDE7A, PDE7B, PDGFC, PDGFRA, PDGFRB, PDGFRL, PDLIM5, PDSS2, PDZD2, PDZRN4, PEAK1, PEBP1, PELI2, PER1, PFDN5, PFKFB3, PFN1, PGRMC1, PGRMC2, PHACTR1, PHF14, PHLDB1, PHLDB2, PHLPP1, PI16, PIAS1, PIBF1, PID1, PIK3R1, PITPNC1, PJA2, PKD1, PKDCC, PKHD1L1, PKP4, PLAAT3, PLAC9, PLAGL1, PLAT, PLCB1, PLCG2, PLCL1, PLD1, PLEKHA2, PLEKHH2, PLIN1, PLOD2, PLPP3, PLTP, PLXDC1, PLXDC2, PLXNA4, PMEPA1, PMP22, PNPLA2, PODN, PODXL, POGLUT3, PPA1, PPARG, PPIA, PPL, PPP1R12B, PPP1R12C, PPP2CB, PPP2R1B, PPP2R5A, PPP3CB, PRDX1, PRELID2, PRELP, PREX2, PRG4, PRICKLE2, PRKAG2, PRKAR2B, PRKCA, PRKCE, PRKD1, PRKG1, PROCR, PROS1, PRPF38B, PRPF8, PRRX1, PRRX2, PRSS23, PSAP, PSD3, PSIP1, PSPC1, PTBP1, PTCD3, PTGER3, PTGIS, PTHLH, PTMA, PTN, PTP4A2, PTPN13, PTPRC, PTPRD, PTPRG, PTPRJ, PTPRM, PTPRQ, PTPRS, PTTG1IP, PUM3, PURA, PXDC1, PXDN, PXDNL, PXN, PYGL, QTMAN, R3HDM2, RAB14, RAB8B, RABGEF1, RAC1, RACK1, RAD21, RAD23B, RAD50, RAD51B, RALA, RALGAPA2, RAMP2, RAPH1, RARRES1, RASA1, RASA2, RASA3, RASAL2, RASD1, RASGEF1B, RBFOX1, RBL2, RBM17, RBM4, RBM47, RBM5, RBMS3, RBPMS, RC3H1, RECK, RERG, RESF1, REV3L, RFC1, RFTN1, RFX2, RFX3, RFX7, RHOA, RHOB, RHOQ, RIC1, RICTOR, RIN2, RIPOR3, RNASE1, RNASE4, RNASEK, RNF111, RNF150, RNH1, ROBO2, ROBO3, ROR1, ROR2, RRAGA, RRBP1, RREB1, RUFY2, RUFY3, RWDD1, S100A10, S100A11, S100A13, S100A4, S100A6, SAMD12, SAMD4A, SAMD4B, SAMHD1, SARAF, SAT1, SAV1, SCAF8, SCAPER, SCARA5, SCARB2, SCFD2, SCMH1, SCPEP1, SDC2, SDCBP, SDK1, SEC62, SELENOP, SELENOW, SEMA3A, SEMA3B, SEMA3C, SEMA5A, SEPTIN11, SEPTIN2, SEPTIN7, SEPTIN9, SERBP1, SERF2, SERINC1, SERP1, SERPINF1, SERPING1, SESN1, SESTD1, SET, SETD7, SF3B1, SF3B5, SFMBT2, SFRP1, SFRP2, SFRP4, SGCE, SGK3, SGMS1, SGMS2, SGO2, SH3BGRL3, SH3BP5, SH3D19, SH3PXD2B, SH3RF1, SHLD2, SHOC1, SHPRH, SHTN1, SIL1, SIPA1L1, SKAP2, SKP1, SLC16A7, SLC19A3, SLC24A3, SLC25A13, SLC25A3, SLC25A37, SLC25A6, SLC26A3, SLC27A6, SLC2A3, SLC37A3, SLC38A2, SLC39A8, SLC40A1, SLC60A2, SLC8A1, SLFN11, SLFN5, SLIT3, SLMAP, SLPI, SMAD3, SMAD5, SMARCA5, SMARCE1, SMG6, SMIM14, SMIM7, SMURF2, SNCA, SND1, SNED1, SNRNP200, SNRNP70, SNRPD3, SNX29, SOBP, SOD1, SORBS1, SORBS2, SOX5, SOX6, SPARC, SPARCL1, SPATA6, SPATS2, SPATS2L, SPCS3, SPECC1, SPOCK1, SPON2, SPOP, SPRED2, SPRY1, SPRYD3, SPSB1, SPTAN1, SQSTM1, SREBF1, SRGN, SRP14, SRPK2, SRPX, SRPX2, SRSF1, SSB, SSC5D, SSPN, SSR3, ST13, ST3GAL1, ST6GAL1, ST6GALNAC3, ST6GALNAC6, ST7, STARD13, STARD9, STAT6, STK17A, STK24, STK32B, STON2, STX16, STX7, STX8, SULF1, SUMF1, SUMO2, SUMO3, SVIL, SYNCRIP, SYNE1, TACC1, TAF11, TAGLN2, TANC2, TANK, TASOR2, TASP1, TBC1D12, TBC1D19, TBC1D22A, TBCK, TC2N, TCF25, TCF7L1, TCF7L2, TENM3, TENT2, TENT5A, TET2, TFPI, TFPI2, TGFBR2, TGFBR3, TGOLN2, THBS2, THSD4, THSD7A, TIA1, TIAL1, TIMM23B, TIMP1, TIMP2, TIMP3, TJP1, TLE1, TLE4, TLE5, TLK2, TM4SF1, TM9SF3, TMA7, TMBIM1, TMBIM6, TMEFF2, TMEM108, TMEM131L, TMEM14B, TMEM165, TMEM245, TMEM43, TMSB10, TMSB4X, TMT1A, TMTC1, TNFAIP2, TNFAIP3, TNFSF10, TNRC18, TNS2, TNS3, TNXB, TOMM7, TOR1AIP1, TPM1, TPM3, TPM4, TPPP3, TPR, TPRG1, TPST1, TPT1, TRAPPC9, TRERF1, TRIM8, TRIO, TRIOBP, TRIP10, TRIP11, TRMT11, TRPC1, TRPM3, TRPS1, TSC22D1, TSC22D3, TTC19, TTC27, TUBA1A, TUBA1B, TUBB6, TUG1, TUT4, TWIST2, TXN, TXNDC15, TXNIP, TXNRD1, UACA, UAP1, UBA52, UBAP1, UBB, UBC, UBE2G2, UBE2R2, UBE2V1, UBE4B, UBL5, UBR2, UBTD2, UGDH, UHRF2, UMAD1, UNC5C, UQCRB, UQCRQ, USP15, USP22, USP25, USP3, USP32, USP40, USP7, USP9Y, UST, UTY, UVRAG, VASN, VAT1, VCAM1, VCAN, VEGFA, VEGFB, VGLL4, VIM, VIPR2, VIT, VPS35L, VPS54, VPS8, VTI1B, VWA8, WASHC1, WDPCP, WDR1, WDR20, WDR7, WDR82, WIPF1, WNT10B, WNT11, WNT5A, WT1, WWC2, WWP1, XAF1, XIAP, XPNPEP2, XRN1, XYLT1, YBX1, YBX3, YME1L1, YPEL5, YWHAB, YWHAH, YWHAQ, YWHAZ, YY1, ZBTB16, ZBTB20, ZBTB4, ZBTB7A, ZBTB7C, ZCCHC24, ZEB1, ZFP36, ZHX3, ZKSCAN1, ZNF277, ZNF385B, ZNF385D, ZNF395, ZNF407, ZNF438, ZNF503, ZNF518A, ZNF655, ZNF680, ZSWIM6, ZZZ3
Column: 41467_2026_72962_MOESM5_ESM.xlsx-DEG_res_ADSC_Public-gene; 41467_2026_72962_MOESM9_ESM.xlsx-Figure_S7E-gene

Paper: PMC13376731
